Paper: PMC6514249
Gene lists read by software from the paper's tables and supplementary files (Rummagene). Names were converted to human gene symbols, whatever the organism studied; row order is not kept.

Column: Table_1.XLSX-Table_S1-Protein_A
Caption: P-value threshold (P-adj < 0.05) (Supplementary Table S5). These analyses identified 27 essential metabolites (**Supplementary Table S6**)  Significant essential metabolites between non-basal and basal-like breast cancer  Click here for additional data file
Genes (937): RPTOR, BAD, KAT5, CD59, RFX1, LAT, NFKB1, CCN2, RARG, IDH3G, HMMR, LRRC4, KLF4, BMF, MED1, RAB15, FGFR2, BECN1, FRS2, PAN3, FADD, APLP1, CDC42, MTSS1, DCTN2, HDAC2, HSF1, CDK3, BLM, IRF3, MED28, CBX7, FKBP8, RAB8B, SMC2, CUBN, AP1S1, ZHX2, ECSCR, DDX21, EXOC2, ATF3, RARA, TRAF2, FZD3, ARMC6, RAD1, HMGB1, RAB1B, ANXA6, ELP2, NFIB, MYD88, FUS, AIFM1, FLNB, ARL6, MAP1B, SET, SRF, DOK2, PAK4, EHMT2, TAF11, ATG5, BACH1, LRCH3, HPDL, BCL7C, ASAP1, CDC7, PKN3, ASCC3, PRPS1, GRB2, CAB39, KYNU, CEBPB, HECW2, RAB1A, E2F7, TCF25, PTPRC, PTPRO, CDT1, BRPF1, GET4, OXA1L, AKT1, DDB1, DDA1, CKAP4, RIN2, EAF1, STX16, NDRG1, NUP62, DDIT3, COG2, CTBP1, RIPK1, CEP97, EXOC4, TAF1, SP1, SSR2, BRCA1, ABL2, APEX1, EED, P4HA1, CNBP, ARNT2, AFF1, GRAP, RAD21, GNA13, KDM1B, BIRC3, MCL1, TECR, CD53, TBK1, RAB13, CD22, FBXW5, PSMD4, STX17, ACY1, NFIX, PAN2, LRRK2, EIF3K, ACTB, CDK1, NCOA2, SHC1, ATR, PCGF1, BACE1, THOC5, HCLS1, SRPRA, DVL2, AKTIP, EPAS1, DOK3, PPM1B, NR2C2, IRF9, EXO1, TAB2, LAGE3, TAF10, ELK4, PCGF6, MATR3, CSK, TFG, BCL6, CUL2, NAT9, TEC, CD27, CDC26, ELN, THOC1, RXRA, IRAK4, CCNE1, RGS14, FBF1, ABI1, LIMK1, PSMD3, IRS2, REL, MCM3, TLR3, RHOA, CDC23, DMPK, TMED1, ABCF1, CHD4, PEBP1, CASP7, DPM1, IL15, NKAP, TRAF1, KANK2, MLH1, OPTN, EHMT1, APC, BATF, THOC7, CCNF, ARPC5, MSH3, TTBK2, RMI1, EXOC8, MLX, FES, PLS1, ING5, CUL1, VPS18, PARP2, JMJD6, AURKA, RNF4, RBM23, PDE12, CIB1, CRK, TLE5, PSPC1, ATG2A, BST2, THY1, BABAM2, GRHL2, AAMP, MRPL58, SCFD1, SMC5, EMD, BMPR2, NFIC, BNIP2, PML, LSM11, NUBP2, RUNX2, UBL7, AMPH, ABL1, TWF2, DDX3X, UBR1, IRAK2, CDV3, TANK, CD44, IL2RB, FEM1B, UBL4A, BID, GRB10, CCND1, MDM2, TACC2, CHD9, CD82, NSD1, DOK1, BAZ1B, GLMN, GIT1, RPN2, IRF1, BTK, EZH2, AP3M1, DAPP1, PLCG1, CSF1R, DDX18, ASXL1, NRF1, AEBP2, BUB3, KAT2B, SNF8, BFAR, PSMD7, OS9, ADRM1, PTPRE, AEN, CENPV, DDX1, CAND1, KDM5C, HHEX, PDE6D, GLRX3, BAP1, SPECC1, ARPC4, EIF3H, EIF3D, BET1, SAR1A, ATG4B, CSF3R, CCR5, DAB2, HUS1, CENPF, MED18, CUL4A, CCNT1, ARL4D, BET1L, PIAS1, DAXX, DBP, FGF1, IGSF8, CIAO1, PTEN, FOS, CUL7, COG4, CCNA2, NR4A2, ATF4, MSH2, CUL3, ITPR1, EIF3G, RING1, EGLN3, PCGF3, TAF7, GOPC, NOLC1, PLK3, PSMD1, INSR, TOR1A, CRKL, SUMO2, CUL4B, MED26, KDM6B, EXOC7, LATS1, EIF3A, COMT, RAB5C, LZTR1, RHEB, SRC, HGS, COG3, DDX5, RRAS2, HINT1, TAF2, HABP4, CXCR4, LRRK1, FBXW8, HSPB1, IRF7, AURKB, KIF11, PGM2, BRAF, ING3, DCTN1, NONO, CTBP2, CCR1, DPY30, ATM, PHF11, PA2G4, PPARD, LSM10, NCOR2, CD209, LSM7, LCMT1, RBX1, ISG15, C1R, BTAF1, MX2, PHC1, GNAI3, MAX, PPARG, SMAD4, BUD13, ITSN2, ALDOC, SETD7, EPOR, MPDZ, PAX8, RAB5A, RALA, DDX42, ERCC8, SUN2, ID3, EGLN2, TRAF4, RIOK1, RAB35, BTBD2, PDCD6, CBLB, CBX3, CDK6, ASB3, PASK, NEDD8, ATG3, DDB2, CBX5, BBS2, CDK12, CCNL2, EPHB6, RAB10, BBS12, EIF3F, TMED9, PEX14, PCNA, ILF3, CEP70, CEBPD, RAB8A, LEMD2, GNAQ, CDYL2, NRBF2, EIF3M, IL1B, MSH6, SNW1, DDX17, GIPC1, CBX4, LMAN2, IGF1R, GSTK1, AP4M1, SRPRB, NR1H2, APBB1, RBM6, RIPK2, TAF4, BLNK, JAK1, OTUD5, LSM3, TKT, RAI14, ERH, GNA11, GRIP1, PGM1, CBL, DCAF6, FGF7, PTPRK, RAP1A, GOSR1, NOC4L, NCOA1, ACVR1, C1QBP, BBS7, CTCF, BBS1, KEAP1, GATA2, EVL, BCR, EIF3E, CD14, NOD2, UBE2A, MLKL, DBNL, RNF8, CDAN1, BUB1, BAG1, EIF3J, ABT1, FBXL5, SRPK2, ABI3, BEND7, PEF1, LEF1, MOCOS, HUWE1, RARB, RAB7A, E2F3, PPM1G, NCOR1, PAK1, TTC1, IRAK1, EIF1B, SMC6, SMAD1, SAT1, CEP63, ILF2, CEP76, CD9, HDAC6, ASF1A, GATA3, ELK1, MPRIP, KDM2B, MRTFA, PHC2, NXT2, RAP2A, JAZF1, ERG, OXSM, ALDOA, TAF6, CCND3, LCK, GNAI1, IDH3B, NCOA5, HERC2, EDF1, KDM1A, KLC3, ASB6, CHD3, NHP2, FAF2, FBN1, FGFR4, NFKB2, PHB1, CDK4, RBMX2, UBC, OAZ1, DLG3, PLD1, BAX, RAB14, RAD17, CASP1, HDAC1, RAB5B, PEX1, MARK3, DOCK8, HDAC3, ANXA1, DCTN3, SPIN1, FIS1, ADCY9, DGCR8, ASCC1, TRADD, MEIS2, KIF3A, ARRB2, MED25, EP300, TACO1, PIAS4, KAT2A, ILK, FBXW7, KDM3A, DCAF5, TXLNA, PGK1, HACL2, NOP2, JUN, DCAF8, SRXN1, ESR1, NLRC4, FBXW2, NCAM1, SUMO1, VPS11, NFYA, NR2C1, MPP3, NIPA2, DHX8, CRBN, MYH14, ATRX, TAF5, NAV2, NRIP1, CDK9, PTPRB, BIK, AUP1, NCOA6, BCL2, NR2F6, RRN3, AP2A1, PMM1, ID2, CALR, TCFL5, BMI1, ATF2, ARL3, CDK20, CASP9, LYN, TINF2, MED19, CEBPZ, PEX19, BCAR1, DHX9, CCL22, RIGI, CASP3, GOSR2, CD72, PSMD5, CUL9, NOP58, HDAC5, ACTN1, EFNB2, DCAF4, TIRAP, ATN1, STAT3, CORO7, RAF1, IL2RG, EGLN1, ACE, SARNP, ADA, E4F1, FOXP3, KIF2A, PTPRS, ELF3, NSF, DKC1, LMNB2, CD79B, MDC1, TAF1A, IFT57, GAB3, TLR4, CCND2, COX7C, NUP93, GNA12, PIGF, CDC37, KSR1, PIGO, RAC1, EGFR, EIF3L, ARAF, PLCG2, PARP1, EPHB4, BPTF, CD36, KIT, TLR9, ZNG1B, CBX8, BRAP, ARL15, GNA15, RAB9A, PCGF5, FSD1L, OTUB1, DTL, DAD1, CLOCK, CAPZB, MYC, MCM7, NCOA3, CCNL1, CPSF6, MED8, AXIN1, ERBB2, FYB1, GALC, IDE, FANCM, HDAC7, ITSN1, CSF1, PLOD1, SURF4, GNL3, NCOA4, EAF2, SMOX, GHR, KNTC1, VPS52, LCP2, CUL5, ATG12, FLNC, BOP1, ADNP, LAMP2, STX5, FHL3, ARPC2, THOC3, PAK2, ADCY6, G2E3, TSSK3, PCBP1, E2F1, CD24, CCP110, GPX4, PLK4, NXPH3, TRAF6, DNMT1, CLSPN, BAZ2A, ARAP1, CNOT1, RPN1, FYN, ARF6, CDC20, ANXA7, MFAP1, LNX1, FGF2, UBE4B, LATS2, CDK7, PTBP2, FURIN, DNM1L, CKAP5, BBC3, EPHA4, BCOR, CD4, GSK3B, COG1, NUDT3, MED24, NRM, ANXA5, LRP1, PRKDC, UBE2Z, SYF2, ERCC1, ABCA5, EFNA4, APOE, NBN, DPP4, UHRF1, BBS4, MOGS, NR1H3, AHR, MSX1, MYL6, AP4E1, NLRX1, NEDD4, FLNA, RAD50, TOP3A, HMGA1, CD2, CIRBP, DNA2, PMS2, GFPT1, TAF12, MTOR, NUP37, ING4, HAUS1, BRCA2, TERF2, STX6, DISC1, SMC4, ETS1, GAB2, PCGF2, MKLN1, CNOT7, ACAP3, NR4A1, NOP56, OSGEP, CPAP, AFF4, SMS, FAF1, CASP2, MYB, SUZ12, RCC2, CDIPT, E2F6, DLG4, XPO1, PSMG3, CREB3, AP4B1, MYO1B, IGBP1, TRAF3, MVP, PLIN3, UBE2B, DDX20, EPHB2, NCBP1, HAX1, IL21R, BRD8, SOCS1, BRD4, APBA2, JAK2, ZHX1, DLX5, EIF3I, SGTA, PIN1, PRLR, HINT3, DHX15, MOCS3, FEZ1, TNIP1, GBP2, RBM14, BCL10, NPAS2, ECSIT, BOK, SMAD7, NAGPA, VPS28, ARRB1, CDK18, ARMC8, CLK1, BIRC2, ENC1, EIF3B, EPHB1, DCAF7, FNTA, ARNT, CEBPG, CASP4, PHB2, THOC2, CEBPA, CDC16, LPP, GULP1, CD81, KDM5A, BUB1B, ANXA4, IL3RA, PDIA3, AKT2, AP2A2, RADIL, CPT1A, PSMD2, TACC1, PSMD6, ANXA3, CDK2, CDC45, HIF1A, CCNB1, FKBP5, HDGF, CCAR1, EHD1, ETV4, ALYREF, HDAC4, PPARA, DET1, TAB1, CDC5L, ASF1B, ALG2, FBN2, MAVS, FHL1, GSK3A, CFLAR, DVL3, BASP1, CLN3, GNAI2, RER1, MYO5B

Column: Table_1.XLSX-Table_S1-Protein_B
Genes (789): FBXW8, SLU7, NDRG1, SRF, SYNE2, VASP, LATS2, LUC7L, NAT10, ALYREF, DKC1, TAF1D, TRPS1, TLE4, TAF6, HIF1A, UCHL5, UBXN7, TAB1, NXF1, PKN3, SKP2, DHX9, RBMX2, SRP72, DPM3, UCHL1, SMYD2, TRPV4, LZTR1, NCBP1, MRTFB, TAF1A, XRN2, U2AF1, JUN, SMC3, PEX26, BATF, TAF9, SDC4, PINX1, EIF3D, RGS14, TGM2, RCC2, SKAP2, ELL, RALA, MAX, NDE1, TBP, PDS5B, SND1, SRRM2, NUMA1, DAPK1, EXOC8, WDR5, MLH1, MMP15, KLF5, WIPI2, SNAI1, RPN2, EGFR, RUNX1, JUNB, THOP1, SIN3B, RIN2, QKI, ESR1, ETS1, ARRB2, RRAS2, SRP14, UBE3C, SPART, ERH, RBM8A, DBP, UHRF2, DAB2, STK3, PDS5A, GRAP, RRP12, TRRAP, DPM2, ZWINT, PAK4, HDAC6, FBXW5, MCL1, IKZF4, TPRKB, TLK1, TIRAP, TSTD2, PPARD, TRAF2, RXRA, PSMD3, NOD2, CD53, SMAD3, NIN, UBE2C, SYF2, HDAC1, PIAS4, TYK2, ZYX, PLIN3, RBBP4, LARP6, TRAF6, TOP2A, EIF3A, NFAT5, GRN, SGK1, USF1, PSME2, ZHX3, GATA3, TSC2, WSB2, KDM2A, IL34, PTPRS, TMX1, MEN1, MCM7, PRDX6, VAMP3, SVIL, TRIP4, TPX2, UBR1, ILF2, SF3B3, PSME3, HHEX, VPS45, HINFP, KANK2, REL, STAC3, PTBP2, TTYH2, PHB2, UBR5, WAC, CDC23, CDC16, GMCL1, MYO6, TEAD3, SHB, NEDD8, TAP2, SDHB, NCOA2, GNS, NEDD4, AP2M1, RPTOR, MEF2C, PIGO, PTTG1, MMP17, TDRD7, MED16, MSX1, LMNA, PPM1F, HDAC9, SUMO1, YKT6, UBC, TOM1, BBS1, NOL11, GGT1, PAK2, MEX3C, WNK1, EIF3I, AP2A2, EIF3L, XPA, KIF1B, TSR1, WDR6, KDM5A, PIN1, BBS5, BIN1, SATB1, ASB6, RBM23, RBM4, XPC, SSR3, KIFC3, PARK7, HMMR, STAM2, PMS2, DPP4, IFT20, BNIP2, HMGB2, PRKDC, KLF4, SSRP1, SMAD4, RARA, PTPRC, UBE2K, CHFR, RALY, RAI14, TTK, LEF1, ZFHX4, EP300, LRP8, DTL, CDK9, MBNL1, NMT1, TFG, WWOX, XRCC5, DPM1, TAF5, CEBPA, RIPK1, PAK1, PGM2, SMC4, EAF2, TEAD1, FYN, SUMO2, NRP1, HSF1, CLSPN, EZH1, TTYH3, USP9X, CEBPG, TUB, RBX1, BBS12, RASA1, HECW2, IL2RG, PILRB, EXO1, KIT, ING5, TDG, PARP1, LRP1, MUC1, BNIPL, HAUS6, SHC1, RAN, MAGI1, MVP, KDM1B, ZCRB1, TAF7, HDGF, MYH10, TLK2, BATF3, SAAL1, MEF2A, KLF6, EPAS1, TINF2, TAF8, SUMO3, RRS1, XRCC6, ERCC6, SOS1, STAU1, EXOC7, TPBG, FGFR4, RIOK2, ILF3, PAN2, RND3, ATR, SUGT1, EIF3H, TAB2, INVS, MTOR, FCHO2, PIAS3, HAUS1, SMAD7, MKLN1, PHC2, RBM10, PCM1, TXNL1, KLF3, NOP56, SKIL, SPHK1, MCM2, TACC2, TOR1B, NADK, LARP7, RHOQ, FEM1B, RING1, RAC1, VEZF1, UBE2W, SMAD2, HAUS2, USO1, SFPQ, BBS4, MED4, KIF2C, PLK1, HDAC2, PEX19, PDPK1, BAD, MDM2, SAT1, TACC3, LMO4, RFX2, UBA1, LYN, E2F3, NUF2, TRAIP, TGS1, TLR3, SRA1, UBL7, RAB6A, CDC27, TRA2B, CBX3, DDB2, RFX1, TLE2, SEC13, RAD9A, PLK3, TEC, PKN2, RND1, SNRPA, RBPMS, PSMD2, WBP4, OTUD5, PLEC, PLOD1, ASCC3, GRB2, PHF19, NEK2, AURKA, HDAC4, ZHX1, STX1A, COP1, SKP1, EIF3F, MAPK3, TFPT, G3BP2, TAF9B, MRTFA, AP2B1, NCOA5, PPARG, EPC1, RIC8B, UCHL3, KAT2A, STAT1, ZHX2, RGS1, ELL2, CAVIN1, MYH9, FOS, TKT, NDC80, TAF1C, COG4, STX5, TACO1, ATG2B, RORA, NAV2, LSM11, RAF1, RYBP, TPR, MBD2, EPHB6, VPS54, WDTC1, SRC, SRPK2, NFIA, RND2, NOP2, FLNB, NUP98, PATJ, PEX14, SMAD1, KDM1A, KLC1, AP4M1, PRPF3, PLCG1, MYC, STT3B, UBE2O, UBB, ULK1, HCFC1, TBL1X, PTEN, BIRC5, PTMA, COG7, PCBP1, JUND, CDC42, MYL6, TRIP6, DCTN3, SIN3A, ATM, RIPK3, TAMALIN, JAK1, CKAP5, VDAC1, RHEB, NUP93, C1S, CDC20, E2F8, RNF8, TBK1, XRCC1, RBBP7, OXA1L, LCK, SALL2, TAF11, MSH2, EPHA4, TRAF5, MKKS, RFC1, SNX17, ZNF12, WIPI1, TMED9, PGAM1, DYRK2, TELO2, PDGFB, LBR, ZMIZ2, CUL5, EAF1, LAT, KLC2, PSPC1, GRAP2, INO80, THOC6, UBA7, YAF2, SUN2, CREB3, CPNE1, NUP85, TTBK2, E2F1, TACC1, GSK3B, TOP3A, CEP97, SMC1A, GIPC1, DDX18, ICAM3, SON, UHRF1, RBL1, TCF25, DDX52, SHOC2, PEX6, RIPK2, MAZ, EIF3G, RFC4, RGS19, TCF19, SNIP1, RPF1, MMS19, NTNG2, FRK, MYO1C, FBXW7, NOS3, DCTN1, PLD1, SOCS3, UBAC1, TRAF4, EPHA2, TTC1, SPOP, GLE1, EIF3K, RHOB, PLCG2, KIF3C, STIL, SOCS4, EXOC3, LAMP2, ZBTB1, VCAM1, MLX, NELL2, TERF2, TFDP2, ITCH, MBD3, IRF9, PWP2, FBXW4, SMAD6, EIF1B, PUF60, IGSF8, TSC1, UBA5, EIF3E, RAP1A, GATA2, MYD88, PSMD8, SMC6, EPN1, MATN2, PDE4A, PAX8, PMS1, OXSR1, RAD50, VTI1B, THOC7, HSPB1, TFE3, MTA1, PCNA, G3BP1, TRAF7, RAP2A, PML, NTRK2, PSME1, RAB7A, NKAP, ELK4, WDR20, EIF3J, TFDP1, STS, XIAP, EIF3M, EXOC4, NUMB, VHL, NONO, MED1, NUP43, SPI1, UBL4A, COMT, KAT5, THOC3, LTBP1, SRPK1, AP3S1, ANXA7, PEF1, SAP18, RBL2, GLYR1, TRAF3, HABP4, HDAC3, SP1, KIF3A, EHMT1, TNIK, DZIP3, ILK, TRA2A, COG5, TCTA, KIF11, DDB1, VRK1, RRAS, ZMAT3, SF3B1, CDAN1, NFKB1, PDE4D, RINT1, TOP1, DET1, LGR4, SF3A2, MYO9A, TRAF1, IGF1R, BFAR, SCAI, CCP110, TGFB1, EED, HSF4, NFIL3, FOSL1, PBX1, ZBTB5, HDAC5, TAF4, STAT2, JMJD6, MSH6, MCM10, INCA1, RBM28, SUZ12, PRPS2, WRN, TADA3, VDR, BBS2, RAD17, MECP2, EMD, PTPRE, MCM3, THOC2, NEK1, MMP14, TAB3, XPO1, LYAR, NCOA3, MYEF2, CUL4B, PGK1, STK39, COG8, RAB9A, PAN3, ANXA4, GCC1, PLD2, TTC8, CDC26, BUB3, STAG1, TERF1, OCLN, EZH2, TBPL1, MITF, TULP3, RNPS1, RASD1, DVL2, RAD21, OXSM, FBN2, NFKB2, LRWD1, UVRAG, TNKS2, FGFR1, TLR2, IL2RB, MAP7, TAF1, TAF1B, NOP58, ULK2, BRCA1, MLXIP, MNT, PSMD6, NHP2, TAL1, GRK5, NR4A1, IFIT3, JAK3, TTF1, BBS7, RNF14, TLR4, FST, TFAM, EPS15, HDAC7, HELQ, WDR83, MYO1F, VPS52, RGS16, ERCC8, RALB, SOX4, DCAF1, UBE2N, SPEG, PMP22, MSH3, UBXN1, EXOC2, SNW1, CD4, PBX2, NRBF2, HAUS3, STAT3, PSMD7, PTN, LRRK2, LDOC1, PIAS2, ARF1, CSF1R, HIC1, DDIT4, THOC5, GOPC, SYNE1, NCOA1, MFAP2, PUM2, KIF3B, TLE1, PTPRF, BECN1, SOCS1, MYO1E, STAT6, DDIT3, TRIB3

Column: Table_1.XLSX-Table_S1-Protein_A_1
Genes (335): BCR, DCTN2, TAF10, E2F3, NAA50, NPRL3, DDX5, CHD7, BMI1, MEX3B, AP2B1, FHL2, RAP1A, FEN1, CHFR, DAG1, CBX5, GSTK1, BRCA1, FURIN, TAF11, EIF3A, AMACR, DBP, FBXL8, JAK2, PHB2, LASP1, BATF, RUNX3, CDK2, SNAI1, KDM1A, ARRB1, DBNL, SRC, HLF, ABCD3, SIN3A, LENG8, BUB1, BAZ1B, CRK, SET, FRS2, LATS2, HSPB1, MTMR1, MMP17, BAHD1, CHD8, RCOR1, BPTF, BTF3, EPHA2, MACF1, COX5B, ALG8, SMAD5, SNRPA, MYC, BAP1, MMS19, AP2M1, KCTD9, TIAM1, FGFR2, FLOT1, GRB2, ACAP2, EIF3G, LMNA, PPT2, MED26, KAT5, CCNE1, CETN2, BCL6, AP1B1, E2F1, RIGI, AXIN1, BBC3, TFE3, HDAC2, KRIT1, FZD7, DVL2, PDE6D, CBL, ARL5A, TAF12, MEF2A, LSM3, AP3D1, ACLY, RAF1, MDFI, ASXL2, BIN1, CEBPB, MMAA, ZHX2, UBE3C, AP2A1, UVRAG, ILK, TAF1, DAAM1, PTK6, ABTB1, E2F7, HAT1, BOC, AAAS, HSF1, EIF3I, ING1, CKAP4, MDM2, CREB1, NFYB, COX15, ACAD9, FZD4, SMAD3, TAF5, HDAC1, HLTF, CCS, BRF2, MTCH2, TFPT, RAC1, RNF10, FITM2, MRS2, GIT2, CNBP, BRCA2, SMAD2, STK11, DAB2, NRF1, FSTL1, TAF6, IPO4, BMP4, PGS1, DPP9, AP3B1, PSMD3, HECW2, CDNF, FADD, DVL3, AHR, FBXL5, BMPR2, SFXN1, ACVR1, SAP30, FRMD8, CHD1L, CRKL, BLCAP, TAF4, ANK3, SBNO1, REL, PPIL1, AKT2, BATF2, FLNA, LDHA, FHL3, JUNB, SF3B4, GLI2, CHD3, CEBPD, DDX46, MAGI3, NFYA, EIF1B, FANCG, FYCO1, CDCA5, CREB3, EGR1, CNNM3, G2E3, NKRF, MITF, ABCD1, ABHD4, TAF2, CD44, TAF3, ELF1, PAN2, CD2AP, CUL3, AQR, FAT1, TOE1, RBBP4, SBNO2, APBA3, LNX1, RAB1A, COX6C, ARRB2, CIAO1, SDC4, SMAD4, BCL3, UBC, CADM1, PDIA3, CDK9, PEX5, FOS, FAS, MED20, CALR, CDK1, C1QBP, ENC1, NAMPT, ASF1B, RAN, VPS25, ETV5, EP300, FGFR1, FOSB, HDGF, DTX3L, CHD4, SMAD1, ATN1, ATF4, COG1, CHD2, LMNB1, AKAP1, MX2, AP3M1, DCAF7, CDC5L, NCK2, DVL1, DDX3X, DDX21, PWP2, GPKOW, ACTN4, SDHA, BRD1, G3BP1, CLOCK, CDC42, CUL2, TRAF7, NFKB2, PDGFA, ALS2, NEDD8, NDEL1, TIA1, MBD3, ATF2, RING1, AEBP2, GANAB, APC, NCK1, COIL, NCOR1, FLNB, CAND1, BATF3, KLHL8, ARSA, BRAF, CTCF, BAG3, KAT2A, TAP1, RADIL, GSK3B, CASP6, UBL5, SSR2, BIRC2, PSMD2, EZH2, ESR1, DDIT3, AKT1, PAIP1, AP1M1, ACTB, JDP2, CLIC4, MTOR, AP4B1, NFKB1, TAF13, RPAP3, EMD, DLG4, ASF1A, MUL1, RBBP7, CTBP2, ATF3, DDX42, EFNB1, SDC1, ERCC1, G3BP2, PARD3, ETV3, FOSL2, CSDE1, BTAF1, CPSF7, LIF, ATM, CASP3, JPH4, CBR1, RALA

Column: Table_1.XLSX-Table_S1-Protein_B_1
Genes (353): LIFR, NOP56, PAIP1, SET, TBK1, TRAF6, NTRK2, RASA3, PIN1, TAF8, NASP, REL, U2AF2, WDR36, FBXW7, TNPO1, RUNX2, CDC37, PRPF3, SNAI1, DAB2, NUP98, ZBED4, NCK1, PCBP1, SIN3B, RNPS1, TIAM1, MED28, SUFU, PLCG1, RAC1, HDAC1, SIN3A, PUS7L, RHOA, TAF6, LRP1, SUMO3, RORA, THAP1, SMG1, ROCK2, SP3, HIPK3, NSL1, MCRS1, CTCF, ZNF8, TRIP6, SUMO1, TOP1, THOC5, OXSM, ABCD3, SUZ12, PARP1, PRC1, SMAD2, UBE2N, RAP1A, MLH1, CDC6, LMNB2, POLI, MARK2, CDK3, RET, TMED2, SYNE1, NUF2, TAP1, CDT1, FOXM1, HCFC1, WBP4, SOS1, CDC20, SRPRB, E2F8, NBN, GSK3A, KLHL2, UBAC1, WDR48, ROCK1, UBN1, TPRA1, RBBP4, XIAP, BUB3, MDM2, TBCA, FRS2, GLI2, WSB1, SMAD1, TFAP4, HLF, NRF1, MYB, NUP50, BUB1, SP1, TOR1A, GAB1, SKI, NCK2, HLTF, WDFY2, UCHL5, ZMYM2, SNIP1, PARK7, PTK7, PEX19, RNF4, HIRA, TOP2A, SYNPO, AP3M1, PDGFB, CCP110, PRKRA, SF3B2, PSMD3, TPR, PTPRB, CDK4, CUL4B, VPS25, KLF3, NUDT3, VDAC2, CSDE1, SNX27, CASP3, ZWINT, NINL, UNKL, UIMC1, WAC, SESN1, LYN, FZD4, UHRF2, MELK, CDK8, SAT1, NFKB1, DNAAF10, UBTD2, NDC80, CUL4A, RBX1, TSC2, PGAM1, P4HA1, WDR83, ALYREF, E2F1, XPC, FLNC, HERC5, SRC, FST, TMEM9, TFEB, SPPL3, TAF9, SMAD4, ZC3H4, CETN2, WDR6, CDAN1, PELO, IPO5, KLHL8, PPRC1, EGFR, FLNB, SUMO2, SOCS1, PTPRF, MX2, CDK1, ATF3, SMAD6, LATS2, UBR5, LMNA, PDGFA, PCNA, MIS12, STAT6, GSK3B, GDF9, CDK5, OTUD1, MCL1, AKT2, TLK1, GATA2, VPS28, TDG, RBPMS, KCTD9, CRK, AP3S1, TAF9B, LRRK2, PMS2, NAMPT, STAU1, CCN4, PPM1A, UBE2H, TFEC, TIFA, GRB2, FOXO4, TTC3, UBE2K, NUMA1, NXF1, TMF1, ZBTB4, PMF1, TRIM9, RBL1, NEK6, SHPRH, RGS14, DSN1, SFI1, PIAS4, RASA1, TRAF3, RPA2, TRAF2, VAV2, TAF7, XRCC6, WDR4, EED, CDK2, TLK2, RTN2, SVIL, GRK5, SCO2, IPO4, RUSC1, PLEC, PNKD, MYLK, UBE2B, SMAD7, SNF8, CCNA2, PCBP2, DVL3, RHEB, SMC1A, MAPK3, HMGB1, TRIB3, MAGI3, STK4, VCAM1, SBNO2, INSR, TIMP3, ISG15, NDEL1, CTBP1, SSR3, BMPR2, MTCP1, G3BP1, NPHP1, NARF, TRRAP, RAB5A, SOCS3, LAMC1, PASK, TNIP2, RBL2, PCGF2, CCNE1, TCF7, E2F4, RBBP7, NPAT, SNW1, SKP2, UBE2Z, SELENOT, CUL1, ESR1, ASF1B, MCM3, PLK1, SMAD3, TBP, RALA, TBPL1, JUNB, SETD4, CDK6, TGIF1, EIF3I, PAK1, ZHX3, MYC, SDK1, PTEN, PDPK1, SRRM1, CRYAB, HSPB1, SURF1, PIAS2, TRAF1, UBC, ZBTB2, AP3S2, RRN3, USF1, TAF1, RAD21, ITCH, DVL2, TGFA, SURF2, OPA1, SDHA, TGDS, CUL3, SYPL1, TGFB1, LMNB1, CENPE, SMC3, TFE3, URB2, TAP2, MYH9, PTGR3, LIMK1, RXRA, SDHB

Column: Table_1.XLSX-Table_S2-Protein_A
Genes (24): EPHB2, DNMT1, BUB1B, RAD1, MSH6, HUS1, ATR, KDM1B, PLOD1, PML, MSH2, CDC45, BLM, CLSPN, HMMR, EHMT2, CDC7, CDC16, CDC26, AURKA, CCNB1, BACH1, TERF2, EXO1

Column: Table_1.XLSX-Table_S2-Protein_B
Genes (24): UBE2C, TACC3, CBX3, KIF11, PMS1, TERF2, BIRC5, CLSPN, NEK2, PML, TPX2, UHRF1, PTTG1, EXO1, HMMR, RAD9A, TOP3A, MSH2, WDR5, CKAP5, MSH6, KIF2C, CDC26, KDM1B

Column: Table_1.XLSX-Table_S2-Protein_A_1
Genes (63): BRD4, NLRC4, ASCC1, EIF3B, RAB35, EIF3L, CASP4, NOP2, IL21R, HUWE1, MOGS, ILF3, EIF3E, DISC1, ETV4, ASCC3, EIF3K, DGCR8, NOP58, CCNL1, DKC1, FUS, CASP1, BOP1, NHP2, TMED9, RPN2, RAB10, JMJD6, ABCF1, PTBP2, RIOK1, KDM3A, SURF4, DHX9, NOD2, NDRG1, GNL3, DDX20, TRAF4, ILF2, DDX18, TMED1, HDAC5, NRBF2, CDK18, HIF1A, MRTFA, EIF3F, DNM1L, TAF1A, EIF3M, ADRM1, NOC4L, BIRC3, AUP1, GET4, NOLC1, DDX1, PRKDC, EIF3D, RPN1, PA2G4

Column: Table_1.XLSX-Table_S2-Protein_B_1
Genes (55): WSB2, XPO1, JMJD6, DKC1, NOP58, MRTFA, ILF3, ILF2, PGK1, PINX1, ASCC3, LBR, HDAC5, EIF3F, SF3A2, NOP2, UBL4A, HINFP, RIPK2, PTBP2, WRN, STAT1, TAF1A, RRS1, SSRP1, MEX3C, SRF, MBD2, RPN2, NHP2, U2AF1, SND1, RBM8A, LGR4, TAF1D, RALY, SRPK1, TLE1, DDX18, PRKDC, TGS1, RFC4, STAC3, PSMD8, TRAF4, MBNL1, QKI, RBM10, PUF60, EIF3M, NOD2, DHX9, TOM1, LYAR, TAF1C

Column: Table_1.XLSX-Table_S2-Protein_A_2
Genes (48): EIF3G, CDC5L, EZH2, E2F1, CDC37, CDK3, PDE6D, AEBP2, BIRC2, ARRB2, BRAF, EIF3I, MCL1, ACTB, E2F3, RBX1, TRAF2, CUL1, CDK1, CBL, ATF4, CASP3, MYC, RAF1, LYN, DDIT3, SUMO1, ATF3, CDK2, CDK6, SRC, CDK4, CCNA2, FBXW7, CCNE1, EMD, BAZ1B, RHEB, RAP1A, EED, DDX21, DVL2, CEBPB, EGFR, NFKB2, TRAF1, RAD21, CUL2

Column: Table_1.XLSX-Table_S2-Protein_B_2
Genes (38): HDAC1, HCFC1, E2F3, UHRF2, HDAC2, RBX1, PCBP1, EED, LMNA, HDGF, TFE3, RAN, UBE3C, PHB2, EMD, SMC3, PLCG1, SMC1A, TRRAP, EZH2, RAD21, EIF3I, RHEB, EIF3G, LYN, SRC, PCNA, TRAF2, KDM1A, DDIT3, RBL1, TRAF3, USF1, XRCC6, NOP56, MYH9, RAF1, SKP2

Column: Table_1.XLSX-Table_S3-Unnamed_1
Genes (39): PTTG1, MSH2, CDC45, WDR5, UBE2C, RAD1, EPHB2, BACH1, UHRF1, BUB1B, ATR, CLSPN, PML, EXO1, DNMT1, BIRC5, CCNB1, CDC26, CDC16, EHMT2, KDM1B, RAD9A, PMS1, MSH6, TPX2, CBX3, KIF2C, TERF2, PLOD1, TACC3, NEK2, HMMR, BLM, HUS1, CKAP5, KIF11, AURKA, TOP3A, CDC7

Column: Table_1.XLSX-Table_S3-Unnamed_8
Genes (98): SND1, DDX18, ADRM1, TAF1D, HIF1A, RBM8A, RRS1, PA2G4, NRBF2, NLRC4, TMED1, NOP2, RFC4, RIPK2, NOD2, HUWE1, PSMD8, DNM1L, CCNL1, SF3A2, JMJD6, DGCR8, LYAR, PRKDC, BOP1, CASP1, DISC1, TAF1C, LGR4, LBR, RIOK1, ILF3, ASCC3, ABCF1, MBD2, RPN2, PUF60, TGS1, STAT1, SRF, DHX9, TLE1, SSRP1, MOGS, U2AF1, RALY, RAB10, CDK18, SRPK1, NOP58, TOM1, NOC4L, AUP1, EIF3D, EIF3E, MBNL1, HDAC5, DDX1, FUS, XPO1, EIF3L, MEX3C, BRD4, TMED9, MRTFA, ETV4, TAF1A, EIF3K, PGK1, KDM3A, SURF4, RPN1, NHP2, IL21R, EIF3F, TRAF4, WSB2, EIF3B, STAC3, DDX20, RAB35, ASCC1, GNL3, PINX1, NOLC1, NDRG1, DKC1, HINFP, WRN, EIF3M, CASP4, RBM10, PTBP2, ILF2, UBL4A, QKI, GET4, BIRC3

Column: Table_1.XLSX-Table_S3-Unnamed_15
Genes (72): DDX21, HDGF, EED, DDIT3, CBL, LYN, SKP2, RBL1, CDC37, MCL1, SMC3, PDE6D, USF1, BAZ1B, LMNA, PCNA, EIF3I, TFE3, CUL2, ATF3, CDC5L, PHB2, HCFC1, CDK4, E2F3, RAF1, CEBPB, MYC, RBX1, PCBP1, EZH2, CDK2, CDK1, SMC1A, CCNE1, UHRF2, AEBP2, TRRAP, KDM1A, NFKB2, CCNA2, UBE3C, E2F1, RHEB, EMD, NOP56, RAN, FBXW7, MYH9, EIF3G, ARRB2, EGFR, TRAF2, BIRC2, RAP1A, CASP3, ACTB, CDK6, SUMO1, PLCG1, ATF4, HDAC1, SRC, TRAF1, RAD21, TRAF3, BRAF, CDK3, DVL2, HDAC2, XRCC6, CUL1
